Paper: PMC3812163
Gene lists read by software from the paper's tables and supplementary files (Rummagene). Names were converted to human gene symbols, whatever the organism studied; row order is not kept.

Column: pone.0079233.s012.xls-Molecular_functions-Unnamed_2
Caption: activities, while actin binding, transferase and dioxygenase activities were enriched with female upregulated genes (**Table S6**)  Molecular functions displaying sex bias in endothelium and epithelium (Pathway studio). (XLS)  Click here for additional data file
Genes (73): SCARB1, ZEB2, RFC1, SRR, SLC13A4, SMS, COLEC12, PLSCR4, HAS2, HSD17B14, HMOX1, OAS1, KLRK1, SPTSSA, MOXD1, GLS, CARD11, NUDT12, GPC3, NEDD4L, MBOAT2, CRYZ, CAMK2N1, ASMTL, UIMC1, SLC38A5, TMOD2, USP9Y, IL1RN, NCF2, MRE11, HBB, TGFB1, CSF2RB, F2RL2, PAM, PDP2, PIGF, PRKX, MET, MYOZ2, HTR1B, CDH2, A2M, IL1A, TNFRSF10A, ALOX5, CHM, STS, PCMTD2, HSD17B10, PSPH, ASPHD2, SLC16A4, HBA1, IMPA2, SMAD3, ACP3, PDGFD, VNN1, PLA2G7, CXCL8, GSTT1, LSS, SLC52A1, SLC27A2, CBR1, LPL, AK4, NOX4, CTSV, GGT5, PHOSPHO1

Column: pone.0079233.s015.docx-0-Molecule
Caption: regulators were identified as important for the sex-biased gene expression in the trophoblast epithelium (**Table S9**)  List of regulators whose downstream target genes are differentially expressed between male and female trophoblast epithelium identified using Ingenuity Pathway Analysis. (DOCX)  Click here for additional data file
Genes (9): RELA, IL1A, CCL5, IL1B, TNF, IL18, TREM1, IL1RN, IFNG

Column: pone.0079233.s008.xlsx-Epithelium_Endothelium-Unnamed_1
Caption: gene expression in the respective placental compartments studied can be found in supporting information **Table S2A**  Genomic location of genes showing sex biased expression in trophoblast epithelium and villous vessel endothelium (A) and in their component cells syncytiotrophoblast (SCT) (B), cytotrophoblasts (CT) (C), arterial (AEC) (D) and venous endothelial cells (VEC) (E). (XLSX)  Click here for additional data file
Genes (243): SPARCL1, PSG2, GREM1, LRFN5, LYZ, PARD6G, B3GNT3, SLC43A3, DOCK10, TBC1D8, ARHGEF26, SCARB1, ZSCAN16, LSS, SPP1, TNFRSF10A, SVBP, OR5P2, MFSD12, MILR1, NUDT12, FHL1, ZFX, CSMD1, PSG11, ARMCX6, CHM, HAS2, MAGEA4, TMEM38B, ARRDC4, PIGF, COLEC12, CD86, MMP9, SNRPG, TMSB4X, PTPRG, HBB, VNN1, NEO1, HBA1, HSD17B10, MAPRE2, VAMP7, CRYZ, TBC1D3G, LRRC1, TM4SF19, OR4C13, GBP5, ZNF717, ERAP2, IL1A, IMPA2, PRDM1, OR4F16, PHOSPHO1, OR4F21, TGFBI, CLMP, TXLNG, MYOZ2, HBG1, NEDD4L, SLF1, TTC39C, CDSN, TXNIP, HLA-DQB1, MET, MOXD1, PRKX, GSTT1, APOD, GRB14, HLA-DQA1, GJA1, GPX7, CALHM4, ADGRL4, MXRA7, KDM6A, LAPTM5, ASMTL, MMP3, HMOX1, A2M, PI15, PSPH, SFRP4, GSTT2, CYP1B1, STS, KIAA1217, USP9Y, ZEB2, CRISP3, EIF1AX, HTR1F, SMS, TGFB1, MBOAT2, TBC1D3B, PRRX1, CDH2, ADAM19, SMAD3, SLC52A1, NT5DC3, SRGN, SLC38A5, SMC1A, HSD17B14, CALHM5, XIRP2, GBP3, PLCB4, IGFBP4, MGARP, NRIP3, JMY, TBC1D3H, NOX4, KLRK1, ASPHD2, CXCL8, NKAP, CD99, FSTL3, ANKRD36B, PCDH11X, BICC1, CNTNAP3, RPS4Y1, TTC39B, ZFY, CD53, EIF1AY, ZNF354B, PDGFD, FRZB, PTPRB, SLC16A4, MBTPS2, GBP4, CASQ1, KDM5D, TBC1D3F, MRE11, C1QTNF6, OR2A7, PCDH18, PSG7, PAPPA, SNAI2, SLC27A2, ADGRL3, RAC2, LPL, IFIT5, MATN3, OAS1, PDP2, CXCL11, HLA-DQA2, KDM5C, SLC13A4, SRR, CAP2, CBR1, CARD11, EMP1, CD96, ALOX5, FZD5, GLS, REEP3, PCDH11Y, CAMK2D, ACP3, GPC3, TMOD2, CACNG4, F2RL2, DAZ2, DAZ1, NLGN1, HTR1B, FABP5, FABP4, TBC1D3, STC1, PAM, CXCL10, TNFSF10, AK4, CELF2, NCF2, SPTSSA, GMFB, LILRB4, DDX3Y, ZNF674, OR2A4, GJB7, MMP10, PUDP, EVI2B, CSF2RB, DPP10, VNN2, HTR2B, HORMAD1, PSORS1C1, FBXW10B, TTC29, CD84, KRT14, PLEK, UTY, IL1RN, GRAMD1B, IFITM2, ICA1, TC2N, ID3, TNFSF18, MAEL, ADGRE2, GGT5, ZMAT1, RPS4Y2, TRIML2, LAPTM4B, CAMK2N1, TACSTD2, CCSER1, PLA2G7, HBA2, NAAA, CTSV, MMP1

Column: pone.0079233.s008.xlsx-SCT-Unnamed_1
Genes (252): SPON1, OR4A15, GNPAT, ZFY, TES, WRAP73, PI15, PHKA1, BCLAF3, DSG1, GRID2, RBMY1B, XKR8, BRMS1, DAZ1, ZSCAN16, CISH, MRPS12, KCTD6, CHPF, UGT2B28, ADAM2, PPIH, LYZL2, ZFX, GJA1, IQCB1, SIL1, SRY, OR52A1, DUSP18, SNAPC5, POFUT3, EPHA4, QSOX2, N4BP1, SLC40A1, NLRP11, SLC26A7, KIF27, TBL1Y, PPP1R1C, SLC25A14, ERF, ADAD1, SLC52A3, NPM1, ZBTB49, TMEM81, OR5B17, CRISP3, SYT9, AMER3, CA5B, SUPT20HL2, CCL20, ZNF510, AFG2B, TIMELESS, FTSJ1, TRAPPC3L, TARP, PDZD11, TMEM102, DBF4, SLC6A8, H3C1, NXPE1, HID1, KRTAP27-1, MAGED4, BPY2, CCDC121, BMP1, LVRN, RSRP1, NFIA, C7, SNTN, KMO, CELF2, BCAR3, HYPK, BTLA, UTS2B, MAP7D2, AIFM2, MYLIP, MRPL14, XPOT, CDH19, TUBE1, CD2BP2, SRPX2, ANKRD33, STK11, NPY5R, KDM5D, ACOT4, HMOX1, IAPP, KATNAL1, CCNJ, AMBN, TBC1D13, OR4C16, MT1A, SERINC5, DRC11, DEFB107A, EXTL3, PARVA, FAM81B, PDGFRL, ATG101, CRIP2, TSPY3, OMG, AEN, GLYATL2, WDR44, PABIR3, COX20, SNX15, RNASE9, PLCB4, EIF1AX, ZFYVE19, OR2T5, LAMA4, YBEY, RBMY1A1, UGT2A3, MIA2, SLC17A3, DSC1, GSDMD, DDX3Y, NLGN1, C1QTNF1, GPR32, ADGRL4, ALDH6A1, EID3, PRTG, TAS2R10, AMELY, POLR2J, CCR2, NXPE2, BEST1, OR5B12, SLC25A19, POLE4, PRY, ZNF479, IPCEF1, AFM, ZNF680, GADD45B, GFOD1, TDRD1, ALKBH7, COL25A1, DTYMK, OR8H3, UNC13C, DAZ2, UQCRH, HMGA1, NTS, EIF1AY, SYT10, MYCT1, SLC22A24, LAS1L, OTOGL, CARD18, TAS2R39, OR2M3, SAMD13, CCDC90B, ANXA6, RPS4Y1, ADPRM, TRIP10, THEMIS, GLRA3, RBM38, LRR1, GSTA5, KCNIP4, DDX27, USP44, PEAK1, ACSS3, THSD4, CSMD1, UTY, OR2T10, OR6Y1, PTPN18, CACHD1, RBM44, SH2D3A, TSPY1, MOXD1, B3GALT2, ZBTB11, SPEF2, MARVELD3, EYS, USP9Y, KLF12, SGCD, RAD54B, ZNF674, ISYNA1, TAS2R7, PDC, SLC25A20, BORCS6, CSF3R, RBIS, CEBPG, CDY1, OR51B6, USP12, DUT, OR52N4, TBC1D12, ERAP2, VN1R4, RPS4Y2, P2RY14, TSPY2, MAB21L1, SLC9B1, TMPRSS11E, UBE2M, PDRG1, RESF1, EGF, COL21A1, PHC1, S100A13, CLN3, CDC34, AXIN1, PTPRB, GFRA2, ADH1B

Column: pone.0079233.s008.xlsx-CT-Unnamed_1
Genes (96): BLID, RPS4Y1, PAM, KRT6A, DDX3Y, ADA2, MBOAT1, GCSH, MARCHF1, NETO2, MXRA7, KLRK1, CDSN, VAMP7, AKAP3, ATG9B, KDM5C, CD34, PCDH11X, PDE3B, ZNF594, DAZ1, HLA-DQA1, FAM25G, APH1B, PCDH11Y, PDP2, CLTRN, TASL, PSPH, SLFN11, MMP10, ARHGEF37, CELF2, MAEL, ABCC2, PTPRG, ANKRD11, CSMD1, SLC13A4, SNX10, PRDM1, FKBP5, CKMT1A, TTC39C, EIF1AY, TMEM108, MLKL, KDM5D, ADGRE2, DAZ2, DUSP22, GLA, C3AR1, LRRC1, FADS1, SLC8A1, ASMTL, KDM6A, LYN, SMC1A, IDO1, NABP1, ANKRD36B, PDGFD, PIGF, FCGR3A, MRE11, DCP1B, CCL4, CYTIP, ITGAL, ZFY, UTY, LSS, FOLH1, PTGER2, CEMIP, OTULINL, VNN2, HBB, RASGRP3, KLHL31, RPS4Y2, IRAK3, HLA-F, CD96, USP9Y, NEO1, RGS2, SAMM50, ADA, ZFX, TGFBI, TNFAIP6, CD80

Column: pone.0079233.s008.xlsx-AEC-Unnamed_1
Genes (64): KDM5D, KDM5C, C1orf54, H2BC5, ZFX, CHM, C1QTNF5, PM20D2, ACADSB, IFITM2, TFPI2, MEST, DDX3Y, SYAP1, KLHL6, EIF1AY, ZNF726, PARD6G, USP9Y, PIN4, SNRPG, PRKX, HSD17B14, ZFY, TRIM48, F2RL2, TXLNG, RNLS, MGARP, PCDH10, LHFPL2, RPS4Y2, STEAP2, PUDP, PSG6, EIF1AX, RAB11FIP1, IL3RA, TMEM98, GASK1B, UTY, MYOZ2, GSTT2, GSTT1, CIDEB, NEK3, HSD17B10, PNPLA4, CA5B, SLC38A5, DDX43, LRFN5, KDM6A, RPS4X, NOG, RGS5, CNTNAP3, ASPHD2, RNASE12, SMC1A, RPS4Y1, XAF1, UGT2B7, RNASET2

Column: pone.0079233.s008.xlsx-VEC-Unnamed_1
Genes (155): G6PD, PC, PDGFD, NLGN4X, ARMCX2, UQCRB, ARSK, SGIP1, ANGPT1, ZNF215, USP9Y, FAM20C, CHSY3, ST3GAL6, EIF1AY, STEAP4, RPS4Y1, SMC1A, PTPRU, SIX2, DNAJC6, PSG9, TFB1M, PUDP, SERPIND1, GPR155, ABL2, LDLRAP1, AADAC, HTR1B, RIDA, WNT2B, TMEM71, CHST2, ERO1B, LNPK, ANKRD44, DYNLT5, TXLNG, LAMA2, SMS, IL1RAPL2, NT5DC3, ABCC3, CTPS1, GCOM1, SERPINB1, FBXW10B, CYP4V2, NKAP, NDUFA1, MID1, SLC19A2, EEIG2, KDM5D, ARHGAP42, TLCD4, DKK3, MME, HSD17B10, ITGA2, MAP4K3, MATN3, EIF1AX, PFKFB3, TNFRSF10A, ESM1, TMEM38B, AK4, TMCC3, ZFY, FGF5, FABP5, S100Z, CEMIP2, KDM5C, SULT1A3, TEX9, THOC2, MBOAT2, HECTD2, VBP1, NQO2, ASPHD2, MBTPS2, YY2, MAGI1, ADAM21, XIAP, HOXA11, STS, CXCL2, MCTS1, CHM, CXCL8, SVBP, CCDC68, ARID5B, NXT2, SELENOP, RAVER2, ZFX, TMTC2, DDX3Y, INPP4B, LAMA5, ARHGAP29, XCL2, UTY, LAS1L, GFRA1, CALHM5, ULBP3, LAMP3, MINDY1, ZNF846, NEDD4L, TYW1B, ARHGEF26, ADGRL2, FARP1, SYNJ2, SPP1, ZNF606, ABCB6, TMEM163, JMY, RPS4Y2, GPC4, ZBTB10, SYDE2, SLC7A11, ITGA4, STYK1, OGFRL1, LHFPL6, MLLT3, DAW1, EYS, MBP, MCTP2, ARHGAP4, NNAT, DDX3X, UBA7, MPZL2, GALC, NRK, IL1A, PPIC, SEMA4D, LGR4, OSGIN2, LTBP1, GPR173
